Gene lists read by software from the paper's tables and supplementary files (Rummagene). Names were converted to human gene symbols, whatever the organism studied; row order is not kept.

Genes (86): ABRAXAS1, AKT1, AKT2, AKT3, ALK, APC, AR, ARAF, ARFRP1, ARID1A, ATM, ATR, ATRX, AURKA, AURKB, AXL, B2M, BAP1, BARD1, BCL2L2, BLM, BRAF, BRCA1, BRCA2, BRD7, BRIP1, BTG2, CALR, CASP8, CBFB, CBL, CCND1, CCND2, CCND3, CCNE1, CD274, CD79A, CD79B, CDH1, CDK12, CDK4, CDK6, CDK8, CDKN1B, CDKN2A, CDKN2B, CDKN2C, CHEK1, CHEK2, CRKL, CSF1R, CTLA4, CTNNB1, CYP2D6, EGFR, EPCAM, EWSR1, FANCI, FANCL, FGFR1, FGFR2, FGFR3, MET, MITF, MLH1, MSH2, MSH6, NRG1, NTRK1, NTRK2, NTRK3, PALB2, PMS2, PPP2R2A, PTEN, RAD51B, RAD51C, RAD51D, RAD54L, RAF1, RB1, RET, ROS1, TERT, TMPRSS2, TP53
Column: 13148_2025_1902_MOESM1_ESM.xlsx-Sheet1-Table_S1_List_of_the_520_cancer-related_genes_included_in_the_next-generation_sequencing_panel

Genes (87): CXCR4, DCUN1D1, DDR2, DICER1, DPYD, EIF1AX, EIF4E, EPHA2, EPHA5, ERBB2, ERBB3, ERBB4, ERCC1, ERCC2, ERCC3, ERCC4, ERCC5, ERG, ESR1, EZH2, FANCA, FANCC, FANCD2, FANCE, FANCF, FANCG, FANCM, FAS, FAT1, FBXW7, FGF12, FGF14, FGF19, FGF23, FGF3, FGF4, FGF7, FGFR4, FLCN, FLT1, FLT3, FLT4, FOXA1, FYN, GATA1, GATA3, GEN1, GID4, GNA11, GNAQ, GNAS, GPS2, GREM1, GRM3, GSK3B, HDAC2, HOXB13, HRAS, ICOSLG, IDH1, IDH2, IGF1, IGF1R, IGF2, IL10, IRF4, JAK1, JAK2, JAK3, KDR, KEAP1, KIT, KMT2D, KRAS, LRP1B, LYN, MAP2K1, MAP2K2, MAP2K4, MAP3K1, MAPK1, MAPK3, MAX, MCL1, MDC1, MDM2, MDM4
Column: 13148_2025_1902_MOESM1_ESM.xlsx-Sheet1-Unnamed_1

Genes (87): MEF2B, MLH3, MRE11, MSH3, MTAP, MTOR, MUTYH, MYC, MYCL, MYCN, MYD88, NBN, NF1, NF2, NFE2L2, NFKBIA, NKX2-1, NOTCH1, NPM1, NRAS, NTHL1, PARP1, PAX5, PBRM1, PDCD1, PDCD1LG2, PDGFRA, PDGFRB, PDK1, PIK3CA, PIK3CB, PIK3R1, PIM1, PMS1, POLD1, POLE, PPARG, PPM1D, PRKAR1A, PRKDC, PRKN, PTCH1, RAB35, RAC1, RAD50, RAD51, RAD52, RARA, RECQL4, RHEB, RHOA, RICTOR, RIT1, RNF43, RPA1, SDHA, SDHAF2, SDHB, SDHC, SETD2, SH2D1A, SLX4, SMAD2, SMAD4, SMARCA4, SMARCB1, SMO, SOX17, SOX2, SOX9, SPOP, SRC, STK11, SUFU, TBX3, TET2, TMEM127, TNFRSF14, TOP2A, TSC1, TSC2, U2AF1, UGT1A1, VEGFA, VEGFB, WRN, XRCC2
Column: 13148_2025_1902_MOESM1_ESM.xlsx-Sheet1-Unnamed_2

Genes (87): ABL1, ABL2, ACVR1B, ALOX12B, AMER1, ARID1B, ARID2, ARID5B, ASXL1, AXIN1, BBC3, BCL10, BCL2, BCL2L1, BCL2L11, BCL6, BCOR, BIRC3, BRD4, BTG1, BTK, CARD11, CD74, CDC73, CDKN1A, CDKN1C, CEBPA, CENPA, CHD1, CHD2, CHD4, CRLF2, ERRFI1, ETV4, ETV5, ETV6, EZR, FGF10, FGF6, FOXL2, FOXO1, H1-2, H2BC5, H3-3A, H3-3B, H3-4, H3-5, H3C1, H3C10, H3C11, H3C12, H3C13, H3C2, H3C3, H3C4, H3C6, H3C8, HLA-A, HLA-B, HLA-C, ID3, INHA, INHBA, IRS1, IRS2, JUN, LMO1, MYOD1, NKX3-1, NSD3, P2RY8, PHOX2B, PNRC1, RSPO2, SDC4, SDHD, SLC34A2, SOCS1, SRSF2, TENT5C, VHL, XRCC3, YES1, ZBTB16, ZBTB2, ZNF703, ZNRF3
Column: 13148_2025_1902_MOESM1_ESM.xlsx-Sheet1-Unnamed_3

Genes (86): CIC, CREBBP, CSF3R, CSMD3, CTCF, CUL3, DNMT3A, DNMT3B, DOT1L, EED, EMSY, EP300, EPHA3, EPHA7, EPHB1, FH, FOXP1, FUBP1, GABRA6, GATA2, GLI1, GRIN2A, HGF, HNF1A, IKBKE, IKZF1, IL7R, INPP4A, INPP4B, INSR, KDM5A, KDM5C, KDM6A, KLF4, KMT2A, KMT2C, LATS1, LATS2, MAGI2, MED12, MEN1, MPL, MST1R, NCOR1, NOTCH2, NOTCH3, NOTCH4, NSD1, NSD2, NUP93, PAK3, PARP3, PGR, PIK3C2G, PIK3CG, PIK3R2, PLCG2, PPP2R1A, PPP6C, PRDM1, PREX2, PTPN11, PTPRD, PTPRS, PTPRT, QKI, RASA1, RBM10, RUNX1, RUNX1T1, SF3B1, SGK1, SMAD3, SNCAIP, SPEN, SPTA1, STAG2, STAT3, STK40, SYK, TAF1, TCF7L2, TGFBR2, TIPARP, TNFAIP3, TOP1
Column: 13148_2025_1902_MOESM1_ESM.xlsx-Sheet1-Unnamed_4

Genes (85): ACVR1, ASXL2, AXIN2, BCORL1, BMPR1A, BRINP3, CCN6, CDH18, CSMD1, CTNNA1, CUL4A, CYLD, CYP17A1, DAXX, DDR1, DIS3, DNAJB1, DNMT1, EPHB4, FRS2, GATA4, GATA6, GNA13, HDAC1, HSD3B1, HSP90AA1, IFNGR1, IRF2, KAT6A, KEL, KLHL6, LTK, MAF, MALT1, MAP3K13, MERTK, MGA, MKNK1, MST1, NAV3, NCOA3, NCOR2, NEGR1, NT5C2, NUTM1, PAK1, PAK5, PARP2, PCDH11X, PIK3C2B, PIK3C3, PIK3CD, PIK3R3, PLK2, PRKCI, PTPRO, RAD21, REL, RPS6KA4, RPS6KB2, RPTOR, SH2B3, SHQ1, SLIT2, SMARCD1, SOX10, STAT4, STAT5A, STAT5B, TCF3, TEK, TET1, TGFBR1, TP63, TRAF2, TRAF7, TRIM58, TRPC5, TSHR, TYRO3, WT1, XIAP, XPO1, YAP1, ZNF217
Column: 13148_2025_1902_MOESM1_ESM.xlsx-Sheet1-Unnamed_5

Paper: PMC12147257
